Gene lists read by software from the paper's tables and supplementary files (Rummagene). Names were converted to human gene symbols, whatever the organism studied; row order is not kept.

Genes (26): ALX4, CCND2, COLEC10, COX10, DLX5, FGF10, FGFR1, FLVCR2, FUCA1, GBA1, IFT43, KDM1A, LRP4, MRPS22, NOTCH2, PHGDH, PIGN, PITX1, RAPSN, RIT1, RSPO2, SALL4, TBX15, TWIST1, WNT5A, ZEB2
Column: supplementary_tables-telorism_genetics_r1_ddab334.xlsx-Table_S11_Overlap_OMIM_genes-Table_S11_Nearby_and_eQTL_genes_associated_with_midline_syndromes_in_OMIM
Caption: characteristics, genotyping and imputation information, and MRI acquisition and analysis parameters are presented in **Supplementary Material, Table S1**  Click here for additional data file

Paper: PMC9071440
